Paper: PMC10643363 (part 6 of 13)
Source: Rummagene, which extracts columns of genes from supplementary tables. Genes are given as human symbols even where the study used another organism, and not in the table's order.

Column: 41467_2023_43123_MOESM4_ESM.xlsx-Supplementary_Data_11-Unnamed_1
Caption: abstracts, as well as the NIH Molecular Imaging and Contrast Agent Database (MICAD) comprising 453**1**  Supplementary Data 1-37
Genes (2282): A4GALT, AAGAB, AARD, AASS, ABAT, ABCA7, ABCA8, ABCG4, ABHD3, ABHD4, ABLIM1, ABLIM3, ABTB2, ABTB3, ACADL, ACAP1, ACBD7, ACOT4, ACOT7, ACSF2, ACSL3, ACSS1, ACTC1, ACTRT3, ADA2, ADAM12, ADAMTS1, ADAMTS12, ADAMTS15, ADAMTS16, ADAMTS17, ADAMTS2, ADAMTS3, ADAMTS5, ADAMTS6, ADAMTS7, ADAP1, ADAP2, ADARB1, ADARB2, ADCY5, ADCYAP1, ADGRA1, ADGRD1, ADGRG1, ADGRL2, ADGRV1, ADHFE1, ADM2, ADPRHL1, ADSS1, AFF1, AGBL4, AGPAT2, AGTRAP, AHI1, AHNAK, AIF1L, AIFM3, AJAP1, AJUBA, AK4, AK5, AK7, AK8, AKAP12, AKAP14, AKAP19, AKAP5, AKNA, ALDH1A3, ALDH4A1, ALDOC, ALKAL2, ALOXE3, ALPK3, ALPL, AMH, AMMECR1, AMZ1, ANGPT1, ANGPT2, ANGPTL2, ANK1, ANKFN1, ANKRD29, ANKRD33B, ANKRD34C, ANKRD53, ANKRD55, ANKRD6, ANKRD63, ANKRD65, ANKRD9, ANKS1A, ANLN, ANO1, ANO2, ANO5, ANO6, ANOS1, ANP32E, ANXA1, ANXA11, ANXA2, ANXA3, ANXA5, AOAH, AP1M2, APCDD1, APOC1, APOD, APOE, APOL2, APOL4, AQP1, ARHGAP18, ARHGAP19, ARHGAP26, ARHGAP29, ARHGAP31, ARHGAP36, ARHGAP42, ARHGDIG, ARHGEF16, ARHGEF26, ARHGEF28, ARHGEF33, ARHGEF37, ARHGEF6, ARID5A, ARID5B, ARMC3, ARPP21, ARRDC2, ARSD, ARSF, ARSL, ARX, ASAP3, ASB2, ASCL1, ASCL2, ASF1B, ASIC2, ASIC4, ASL, ASPDH, ASPM, ASS1, ATAD2, ATF3, ATOH1, ATOH7, ATOH8, ATP10B, ATP13A4, ATP6V0B, ATP6V1E2, AURKA, AURKB, AVPI1, AXL, AZIN2, B2M, B3GAT2, B3GLCT, B3GNT7, B3GNT9, BAG3, BAIAP3, BAMBI, BARHL1, BARHL2, BBOX1, BBX, BCAM, BCAN, BCAR3, BCAS1, BCL2L10, BCL2L11, BCL2L12, BDH2, BDNF, BEND7, BEST3, BEST4, BHLHE22, BHLHE23, BHLHE41, BIK, BLM, BMAL1, BMAL2, BMF, BMP1, BMP2, BMP6, BMP7, BMPER, BMPR1B, BOC, BOK, BORA, BRCA1, BRCA2, BRINP1, BRIP1, BST2, BTBD17, BTBD3, BTG1, BTG3, BTN2A2, BTN3A2, BUB1, BUB1B, C11orf87, C1QB, C1QC, C1QL2, C1QTNF2, C1QTNF3, C1R, C1orf226, C1orf53, C20orf204, C21orf58, C22orf42, C2CD2, C2CD4C, C2orf15, C6orf118, C6orf141, C6orf52, C7orf57, CA10, CA11, CA12, CA14, CA3, CA8, CABCOCO1, CABP1, CABP7, CACHD1, CACNA1G, CACNA2D3, CACNG2, CACNG4, CACNG5, CADPS2, CALB1, CALB2, CALCB, CALHM6, CALML3, CALY, CAMK2A, CAMK2D, CAMK2N2, CAMKMT, CAPG, CAPS, CARD19, CARMIL3, CARTPT, CASKIN1, CASQ1, CBFA2T3, CBLN1, CBLN4, CBX2, CBX6, CCDC102A, CCDC102B, CCDC148, CCDC160, CCDC170, CCDC40, CCDC74A, CCDC74B, CCDC8, CCDC80, CCDC81, CCDC88C, CCK, CCL3L3, CCN2, CCNA2, CCNB1, CCNB2, CCND1, CCNE1, CCNE2, CCNI2, CCNJL, CD101, CD247, CD55, CD82, CD83, CD9, CDC14A, CDC20, CDC20B, CDC25B, CDC25C, CDC42EP1, CDC45, CDC6, CDCA2, CDCA3, CDCA5, CDCA7, CDCA7L, CDCA8, CDH15, CDH20, CDH23, CDH8, CDH9, CDHR1, CDK1, CDK2, CDK5R2, CDK6, CDKN1A, CDKN1C, CDKN2C, CDKN2D, CDKN3, CDO1, CDR2, CDS1, CDT1, CELF4, CELSR1, CENPA, CENPE, CENPF, CENPI, CENPK, CENPM, CENPN, CENPO, CENPQ, CENPU, CENPW, CEP112, CEP170B, CEP55, CERKL, CFAP107, CFAP141, CFAP144, CFAP157, CFAP184, CFAP210, CFAP221, CFAP251, CFAP276, CFAP298, CFAP300, CFAP43, CFAP44, CFAP45, CFAP52, CFAP53, CFAP77, CFAP90, CFAP95, CFAP96, CFHR1, CGRRF1, CHAC1, CHADL, CHAT, CHD7, CHD9NB, CHDH, CHEK1, CHEK2, CHGB, CHODL, CHST1, CHST2, CHST3, CHST6, CHST7, CHST9, CIB1, CIB2, CIBAR2, CIMAP1B, CIMAP3, CIMIP2B, CIT, CITED2, CITED4, CKAP2, CKAP2L, CKS1B, CKS2, CLCF1, CLCN5, CLDN10, CLDN3, CLEC2L, CLGN, CLIC1, CLSPN, CLU, CLUL1, CLXN, CLYBL, CMKLR2, CMPK2, CMTM5, CMTM7, CNGA3, CNGB1, CNIH3, CNN2, CNNM1, CNPY1, CNTN4, CNTN5, CNTN6, CNTNAP1, CNTNAP2, CNTNAP4, CNTNAP5, COL11A1, COL18A1, COL21A1, COL22A1, COL23A1, COL24A1, COL25A1, COL26A1, COL27A1, COL28A1, COL2A1, COL4A2, COL4A5, COL4A6, COL5A1, COL5A2, COL6A2, COL8A2, COL9A1, COL9A3, COLEC11, COLQ, COPRS, CORT, CP, CPLANE2, CPLX2, CPLX4, CPNE7, CPNE9, CPQ, CPXM1, CPXM2, CRABP1, CRABP2, CRACDL, CRACR2B, CRB1, CRB2, CRB3, CREB3L2, CREB5, CREG1, CREG2, CREM, CRHBP, CRISPLD1, CRISPLD2, CRLF1, CRTAC1, CRYAB, CRYBG3, CRYZ, CSDC2, CSF1, CSPG5, CSRNP1, CSRP1, CST3, CTDSP1, CTF1, CTNNA3, CTNNAL1, CTNNB1, CTSH, CTXN3, CTXND1, CX3CL1, CXCL14, CXXC5, CYB561, CYB5R2, CYBRD1, CYGB, CYP26B1, CYP26C1, CYP27A1, CYP2S1, CYP39A1, CYP46A1, CYSTM1, CYYR1, DAAM2, DACH1, DACH2, DACT2, DAW1, DBI, DBX1, DBX2, DCBLD1, DCDC1, DCDC2, DCHS2, DCLK3, DCT, DCUN1D2, DCXR, DDAH1, DDN, DDX60, DEFA5, DENND1B, DENND1C, DENND2B, DEPDC1, DEPDC1B, DGAT2, DGCR6, DGKB, DGKG, DGKH, DGKK, DHFR, DHRS3, DIAPH3, DIO3, DIPK1C, DIPK2A, DISC1, DKK2, DKK3, DKKL1, DLGAP3, DLGAP5, DLL1, DLX1, DLX2, DLX5, DLX6, DMBX1, DMKN, DMRT3, DMRTA2, DNAAF1, DNAH14, DNAH6, DNAH9, DNAI1, DNAI4, DNAI7, DNAJC12, DNAJC27, DNASE2, DNER, DNMBP, DOCK1, DOCK10, DOCK11, DPCD, DPEP1, DPF3, DPP7, DRC1, DRC10, DRC11, DRC5, DRP2, DSN1, DTHD1, DTL, DTNA, DTNBP1, DUSP10, DUSP15, DUSP5, DUSP6, DYDC2, DYNLRB2, DYNLT3, DYNLT5, E2F1, E2F2, E2F7, E2F8, EAF2, EBF1, EBF2, EBF3, ECE2, ECEL1, ECHDC2, ECM2, ECRG4, ECT2, EEPD1, EFCAB11, EFCC1, EFEMP1, EFHB, EFHC2, EFHD1, EFHD2, EFNA4, EGFL6, EGR3, EHD4, ELK3, ELN, EME1, EMILIN3, EML6, EMP1, EMP2, EMP3, EMX2, EN1, EN2, ENHO, ENKUR, ENOX2, ENPP5, ENTPD2, ENTPD3, ENTREP1, EPB41L4B, EPCIP, EPDR1, EPHA1, EPHA4, EPHA8, EPHB2, EPHB3, EPS8L1, EPS8L2, ERBB4, ERC2, ERCC6L, ERICH2, ERICH5, ERMP1, ERVMER34-1, ESCO2, ESPL1, ESPN, ESRRB, ESRRG, ETFB, ETNK2, ETNPPL, ETS2, ETV4, EVA1C, EXO1, EXOC3L1, EXPH5, EYA2, F2RL1, FABP5, FAH, FAM107A, FAM111A, FAM111B, FAM114A1, FAM117A, FAM131C, FAM133A, FAM162B, FAM163A, FAM167A, FAM181A, FAM216B, FAM222A, FAM240C, FAM241B, FAM43B, FAM81B, FAM89A, FANCD2, FANCI, FAT1, FAT2, FBLN5, FBLN7, FBXL7, FBXO15, FBXO2, FBXO27, FBXO36, FBXO5, FCGBP, FCGR3A, FCHSD1, FEZF1, FGF3, FGF5, FGFR4, FGFRL1, FGGY, FGL2, FHIT, FHL5, FHOD1, FIBIN, FIGN, FILIP1, FKBP10, FKBP14, FLNB, FLNC, FLRT3, FNDC1, FNDC10, FNDC5, FNDC9, FOSL2, FOXB1, FOXJ1, FOXM1, FOXO1, FOXP1, FOXP2, FOXP4, FRAS1, FREM1, FREM2, FREM3, FRMPD1, FRMPD3, FRZB, FST, FSTL4, FUT1, FXYD7, FZD1, FZD10, FZD2, FZD5, FZD6, FZD7, FZD8, FZD9, G6PC3, GAB1, GAD1, GAD2, GADD45G, GAL, GAL3ST1, GALM, GALNT12, GALNT14, GALNT15, GALNT17, GALNT18, GALNT7, GALNT9, GALNTL6, GALP, GALR1, GAP43, GARIN5A, GAS2L3, GASK1A, GASK1B, GATA3, GBX2, GCH1, GCNT1, GCNT2, GDF10, GDPD2, GEM, GFPT2, GFRA1, GGTA1, GHRH, GINS1, GINS2, GINS3, GINS4, GJA1, GJD2, GLB1L, GLB1L3, GLDC, GLI1, GLI2, GLI3, GLIPR2, GLRA3, GLT1D1, GLYCTK, GM2A, GMNN, GMPR, GNA14, GNG12, GNG3, GNG7, GNG8, GOLIM4, GOLT1A, GOT1, GPC4, GPC5, GPD1, GPR137C, GPR143, GPR149, GPR153, GPR158, GPR17, GPR179, GPR26, GPR3, GPR37L1, GPR39, GPR50, GPR6, GPR61, GPR68, GPR83, GPR88, GPRIN2, GPX3, GPX8, GRAMD1C, GRAMD2B, GREB1, GREB1L, GRID2, GRIK4, GRN, GRTP1, GSG1L, GSN, GSX1, GSX2, GTSE1, GUCA1A, GUCY1A1, GUCY1B1, GULP1, GXYLT2, GYG1, GYG2, H1-2, H1-4, H2AC20, H2AJ, H2BC12, H2BC14, H2BC6, H2BC8, H2BC9, H3C4, H4C9, HACD1, HAP1, HAPLN1, HAPLN3, HAS1, HAS2, HASPIN, HAT1, HBG2, HBQ1, HCN2, HCRT, HDC, HEATR5A, HEG1, HELLS, HEPH, HERC6, HES1, HES5, HEY2, HGF, HHAT, HHIP, HJURP, HLA-B, HLA-C, HLA-DPB1, HLA-E, HMG20B, HMGB2, HMGCS1, HMGN2, HMMR, HMOX1, HNMT, HOMER2, HOPX, HPCA, HPCAL1, HPCAL4, HPGD, HRC, HRK, HS3ST3B1, HS6ST2, HS6ST3, HSD11B2, HSD17B14, HSD17B6, HSD3B7, HSF2BP, HSPB1, HSPB6, HSPB8, HSPG2, HTRA1, HUNK, HYAL3, ID1, ID3, ID4, IER3, IFFO2, IFI27, IFI27L1, IFI27L2, IFI44, IFI44L, IFI6, IFIT1, IFIT2, IFIT3, IFITM10, IGF1, IGFBP3, IGFBP6, IGSF1, IGSF11, IGSF21, IGSF5, IGSF9B, IKZF1, IL13RA1, IL17RA, IL17RB, IL17RC, IL20RA, IL33, IL34, IL5RA, ILDR2, IMPA2, INHA, INHBB, INKA2, INPP4B, INPP5A, INPPL1, INSM1, INSM2, INSYN2B, IQGAP2, IQGAP3, IRAG1, IRAK2, IRAK3, IRF2, IRF5, IRF6, IRX1, IRX2, IRX3, IRX5, ISG15, ISL1, ISOC1, ITM2C, ITPKA, ITPKB, ITPRID2, ITPRIP, IZUMO4, JAG1, JAK3, JAM2, JAM3, JDP2, KANK1, KANK3, KAT2B, KCNA1, KCNA4, KCNA5, KCNC2, KCNC4, KCND1, KCND2, KCND3, KCNH1, KCNH4, KCNIP1, KCNIP3, KCNIP4, KCNJ10, KCNJ12, KCNJ16, KCNJ2, KCNJ5, KCNJ8, KCNK1, KCNK10, KCNK12, KCNK3, KCNMB2, KCNN3, KCNS2, KCNS3, KCNT1, KCTD16, KCTD4, KCTD8, KDELR3, KIAA1217, KIAA1958, KIF11, KIF12, KIF14, KIF15, KIF17, KIF18A, KIF18B, KIF20A, KIF23, KIF24, KIF26A, KIF2C, KIF4A, KIF9, KIFC1, KIFC2, KIRREL2, KITLG, KLF15, KLF5, KLHDC8A, KLHDC9, KLHL13, KLHL32, KLK10, KLK5, KNDC1, KNL1, KNTC1, KRTCAP3, KSR2, LAMB1, LAMB2, LAMB3, LAMC2, LAMP5, LANCL3, LAPTM4B, LATS2, LBX1, LCAT, LDHD, LDLRAP1, LEF1, LFNG, LGALS14, LGALS3BP, LGI2, LGI3, LGI4, LGR4, LGR6, LHFPL2, LHFPL6, LHX1, LHX5, LHX6, LHX8, LHX9, LIG4, LIMD1, LIMK2, LIMS2, LINGO2, LINGO3, LIPG, LITAF, LIX1, LKAAEAR1, LMCD1, LMO1, LMTK1, LMX1A, LOC400499, LOX, LOXL1, LOXL2, LPAR4, LPCAT1, LPCAT2, LPIN1, LRATD1, LRBA, LRFN5, LRIG1, LRIG3, LRMDA, LRP10, LRP1B, LRP4, LRR1, LRRC17, LRRC23, LRRC34, LRRC36, LRRC38, LRRC39, LRRC3B, LRRC46, LRRC56, LRRIQ1, LRRK1, LRRN1, LRRTM3, LSMEM2, LTBP1, LURAP1L, LUZP2, LXN, LY6H, LY86, LYN, LYNX1, LYPD1, LYPD6, LZTS3, MAB21L1, MAD2L1, MADCAM1, MAEL, MAGEL2, MAGI1, MAGT1, MAL2, MAMDC2, MAML2, MAN1A1, MAP1LC3A, MAP3K1, MAP3K19, MAP4K1, MAP7D3, MAPK13, MAPKAPK3, MARCHF11, MARVELD2, MAS1, MAST4, MATN2, MATN3, MBOAT1, MCC, MCF2, MCF2L2, MCM10, MCM2, MCM3, MCM8, MDFI, MDFIC, MDH1B, MDK, ME1, MED12L, MEGF10, MEGF6, MEIS1, MEIS2, MELK, MEST, METAP1D, METRN, METTL21C, MFAP2, MFAP3L, MFAP4, MFGE8, MFNG, MGAT4A, MGAT4C, MGP, MICA, MID2, MIF, MIMS2, MINAR1, MIS18BP1, MISP3, MKI67, MLC1, MLF1, MMD2, MND1, MNS1, MOB3B, MORC4, MORN5, MOV10, MOXD1, MPP7, MPPED2, MRAP2, MREG, MRLN, MRTFB, MS4A8, MSANTD1, MSI2, MSN, MSTN, MSX1, MSX2, MT1E, MT1M, MT2A, MT3, MTMR11, MTUS1, MXD3, MXRA5, MXRA8, MYADML2, MYBL1, MYBL2, MYBPC1, MYBPC2, MYL4, MYL9, MYLK, MYOF, MYOM1, MYORG, MYOZ3, N4BP2L1, N4BP3, NAALADL1, NACC2, NAGS, NALCN, NALF2, NANOS1, NAPB, NCAPD2, NCAPH, NCOA1, NDC80, NDE1, NDNF, NDRG2, NDST3, NDST4, NEDD1, NEDD4, NEFL, NEGR1, NEIL3, NEK2, NEK7, NES, NEUROD1, NEUROD4, NEXN, NFATC4, NFE2L2, NFIX, NFKB2, NGB, NGEF, NHERF1, NHERF2, NHLH1, NHLH2, NID2, NINJ1, NIPAL2, NIPAL3, NKAIN4, NKD1, NKD2, NKX2-1, NKX2-2, NLRX1, NMB, NME5, NME9, NMU, NNAT, NOG, NOL3, NOTCH1, NOTCH2, NOTCH3, NPAS2, NPAS3, NPL, NPPA, NPPB, NPPC, NPTX2, NPTXR, NQO1, NR2E1, NR2F1, NR2F2, NR4A3, NRARP, NRG1, NRGN, NRIP2, NRIP3, NRK, NRN1, NRXN3, NSUN7, NTF3, NTN1, NTN3, NTNG1, NTS, NUAK2, NUF2, NUP62CL, NUPR2, NUSAP1, NXPH1, NXPH2, NXPH4, NXT2, OAF, OAS3, OCA2, ODAD1, ODAD2, ODAD3, OGDHL, OIP5, OLFM1, OLIG1, OLIG2, OMG, ONECUT2, OR2L13, ORAI2, ORAI3, ORC1, OTOF, OTOL1, OTUB2, OTX2, P3H2, P4HA1, PABPC1L2A, PABPC1L2B, PABPC5, PACRG, PACSIN3, PALLD, PALM3, PALS1, PAM, PAMR1, PAPPA2, PAQR6, PAQR8, PAQR9, PARD3, PARD3B, PARM1, PARPBP, PATJ, PAWR, PAX2, PAX3, PAX6, PBK, PBX3, PBXIP1, PCBD1, PCBP3, PCDH10, PCDH15, PCDH17, PCDHGC3, PCGF5, PCK2, PCLAF, PCOLCE2, PCP2, PCP4, PCP4L1, PCSK1, PCSK9, PDE11A, PDE1B, PDE1C, PDE3A, PDE7B, PDE8A, PDGFA, PDGFB, PDGFD, PDIA5, PDLIM1, PDLIM3, PDLIM4, PDLIM5, PDPN, PDYN, PDZRN3, PDZRN4, PEG10, PENK, PERP, PF4, PGAP4, PGM2, PGM2L1, PGM5, PGRMC1, PHACTR2, PHF11, PHF19, PHGDH, PHKA1, PHKG1, PHLDA1, PHLDA3, PHYHD1, PI15, PI16, PIERCE1, PIEZO2, PIF1, PIGP, PIGZ, PIH1D2, PIK3AP1, PIK3R3, PIMREG, PIP5K1B, PIP5KL1, PIPOX, PIR, PIRT, PITPNM1, PITPNM3, PIWIL2, PKIB, PKMYT1, PKP2, PLA2G7, PLAAT1, PLAAT3, PLAAT4, PLAAT5, PLAC9, PLCB2, PLCB3, PLCB4, PLCD3, PLCE1, PLCH1, PLCH2, PLCXD3, PLD5, PLEKHA1, PLEKHA2, PLEKHB1, PLEKHG1, PLEKHG3, PLEKHG4, PLEKHH3, PLIN3, PLK4, PLOD2, PLP1, PLPP2, PLPP3, PLPP4, PLS3, PLSCR4, PLTP, PLVAP, PLXDC1, PLXNB2, PLXND1, PMCH, PMEPA1, PMP2, PMP22, PNCK, PNMA5, PNMA6F, PNMA8B, PNP, PNPLA2, POC1A, PODN, PODNL1, POFUT3, POGLUT3, POLE2, POMC, PON2, POPDC3, POSTN, POU2F2, POU3F4, POU4F2, PPARGC1A, PPBP, PPEF1, PPIC, PPL, PPM1H, PPM1J, PPP1R1A, PPP1R3B, PPP1R3D, PPP1R42, PPP2R2C, PPP4R4, PRAG1, PRC1, PRDM13, PRDM16, PRIMA1, PRKG1, PRL, PRMT2IP, PRMT6, PRMT8, PROB1, PROCA1, PROCR, PRODH, PROK2, PROX1, PRPH, PRR11, PRR18, PRR29, PRR35, PRRG1, PRRT3, PRSS3, PRSS35, PRSS36, PRTG, PRXL2B, PRXL2C, PSAT1, PSMB10, PSMB8, PSMG1, PSRC1, PTF1A, PTGES, PTGES3L, PTGR3, PTH1R, PTH2, PTN, PTPN14, PTPN20, PTPN3, PTPRM, PTPRT, PTTG1, PVALB, PXDC1, PYGL, PYROXD2, QKI, QPCT, QPRT, QRFPR, RAB20, RAB26, RAB27B, RAB31, RAB34, RAB3B, RAB3C, RAB6B, RAC3, RACGAP1, RAD51, RAD51AP1, RAD54L, RADX, RAP1GAP, RAPGEF4, RARB, RASAL1, RASD1, RASD2, RASGEF1A, RASGEF1B, RASGRP1, RASL10B, RASL11A, RASL11B, RASSF10, RASSF4, RASSF5, RASSF7, RASSF8, RASSF9, RAX, RBBP8, RBKS, RBL1, RBMS1, RBMS2, RBMS3, RBP1, RBP4, RBPMS2, RCAN2, RCAN3, RCN1, RDH10, RELL1, RELN, REM2, RENBP, RERG, RESP18, RET, RFTN1, RFTN2, RFX2, RFX4, RGMB, RGS14, RGS16, RGS19, RGS2, RGS3, RGS4, RGS8, RGS9, RHBDD2, RHBDF1, RHBDL1, RHEBL1, RHOC, RHOJ, RHPN2, RIBC1, RIC3, RILP, RIMS1, RIMS2, RIMS3, RIN1, RIN2, RINL, RIOX2, RIT2, RMI2, RNASEL, RND2, RNF128, RNF135, RNF152, RNF180, RNF220, RNF43, ROBO3, ROPN1L, ROR1, ROR2, RORA, RPGR, RPP25, RPS6KA1, RPS6KA4, RPS6KA5, RRAD, RRBP1, RSPH1, RSPH4A, RSPO2, RSPO3, RSPO4, RSRC1, RTKN, RTKN2, RTL9, RTP1, RTP5, RUBCNL, RYBP, S100A10, S100A13, S100A16, S100A6, S100B, SACK1D, SACK1G, SALL1, SALL3, SAMD12, SAMD5, SAPCD2, SASH1, SAXO4, SAXO6, SCARA3, SCG2, SCGN, SCML4, SCN1A, SCN1B, SCN2B, SCN4B, SCN7A, SCN9A, SCOC, SCPEP1, SCRG1, SCT, SCTR, SCUBE2, SDC2, SDC3, SDC4, SDCBP2, SDR16C5, SDSL, SECTM1, SELENBP1, SELENOP, SEMA3D, SEMA5A, SEMA5B, SEMA6A, SEMA7A, SEPTIN10, SEPTIN4, SERPINB6, SERPINB9, SERPINI2, SERTAD4, SETD9, SEZ6L, SFMBT2, SFRP1, SFRP2, SFRP4, SFXN5, SGCD, SGMS2, SGO1, SGO2, SH2D3A, SH2D4A, SH2D5, SH3D19, SH3RF1, SH3RF2, SHANK3, SHCBP1, SHD, SHH, SHISA4, SHISA6, SHISA8, SHMT1, SHOX2, SHROOM2, SIAE, SIDT1, SIRPA, SIX3, SIX5, SKA1, SKA3, SKAP2, SKOR1, SKOR2, SKP2, SLAIN1, SLC10A4, SLC12A4, SLC12A5, SLC12A7, SLC12A8, SLC13A5, SLC17A6, SLC17A7, SLC18B1, SLC1A3, SLC1A6, SLC22A15, SLC24A3, SLC25A10, SLC25A18, SLC25A37, SLC25A48, SLC26A11, SLC27A2, SLC2A10, SLC2A4RG, SLC2A6, SLC32A1, SLC35D3, SLC35F3, SLC35F4, SLC35G2, SLC38A8, SLC39A12, SLC47A2, SLC4A2, SLC4A4, SLC67A1, SLC6A5, SLC6A7, SLC7A3, SLC7A4, SLC7A7, SLC7A8, SLC9A7, SLC9A9, SLFN11, SLIT2, SLIT3, SLITRK2, SLITRK3, SLITRK6, SMAD3, SMC2, SMC4, SMCO4, SMIM10, SMIM10L2A, SMIM10L2B, SMIM17, SMIM32, SMIM43, SMIM45, SMO, SMOC1, SMOC2, SMPDL3B, SMTNL2, SMYD2, SNCAIP, SNCG, SNORC, SNRPN, SNTB1, SNTG1, SNX10, SNX31, SNX33, SOCS1, SOCS2, SORCS2, SOWAHA, SOX1, SOX13, SOX14, SOX2, SOX21, SOX3, SOX6, SOX8, SOX9, SP5, SP8, SP9, SPA17, SPAG5, SPAG6, SPAG8, SPARC, SPATA13, SPATA17, SPATA18, SPATA20, SPATA24, SPATA6, SPATS2L, SPC24, SPC25, SPECC1, SPEF1, SPEF2, SPHK1, SPINT1, SPMIP4, SPMIP5, SPMIP6, SPNS2, SPOCK2, SPOCK3, SPON1, SPP1, SPRY1, SPTLC2, SPTSSB, SRPX, SSPN, SST, ST6GALNAC5, ST8SIA3, ST8SIA5, ST8SIA6, STAC, STAC2, STARD8, STAT4, STEAP2, STIL, STK17B, STK26, STK32A, STK32B, STK33, STK39, STN1, STOM, STOML3, STON1, STON2, STOX1, STPG1, STRIP2, STRIT1, STXBP5L, STYK1, SUCLG2, SULF2, SULT1C4, SUSD5, SV2C, SVIP, SYCE1L, SYK, SYN2, SYN3, SYNDIG1L, SYNE3, SYNE4, SYNGR3, SYNGR4, SYNJ2, SYNM, SYNPO2, SYNPR, SYT10, SYT12, SYT17, SYT2, SYT3, SYT7, SYT9, SYTL2, SYTL5, TAC1, TAC3, TACC3, TAF4B, TAFA4, TAGLN2, TAL1, TAMALIN, TANC1, TAP1, TBC1D9, TBL1X, TC2N, TCEA3, TCEAL7, TCERG1L, TCF15, TCF19, TCF7L1, TCF7L2, TCIM, TCP10L, TDRD5, TDRD9, TEAD1, TEAD2, TEAD3, TEKT1, TENM1, TENM3, TENT5A, TENT5C, TES, TESC, TESMIN, TEX15, TEX9, TFAP2A, TFAP2B, TFAP2C, TFAP2D, TFPI, TFR2, TGFBI, TGFBR3, TGIF1, TGIF2, TH, THBD, THBS3, THEM4, THEM5, THSD1, THSD4, THSD7B, TIAM1, TICRR, TIMELESS, TIMP1, TIMP3, TIMP4, TINCR, TIPE3, TJP2, TKTL1, TLE2, TLL1, TLL2, TLX3, TMBIM1, TMC6, TMEFF2, TMEM100, TMEM117, TMEM123, TMEM125, TMEM130, TMEM132C, TMEM132D, TMEM132E, TMEM151A, TMEM163, TMEM164, TMEM170A, TMEM215, TMEM221, TMEM229A, TMEM231, TMEM232, TMEM243, TMEM255B, TMEM266, TMEM38A, TMEM47, TMEM51, TMEM52, TMEM91, TMPRSS13, TMPRSS5, TMT1A, TMTC2, TMX4, TNFSF9, TNK1, TNNT1, TNS3, TOM1L1, TONSL, TOX2, TP53, TP53AIP1, TP53I13, TP53I3, TPBG, TPBGL, TPCN1, TPD52, TPD52L1, TPM2, TPMT, TPP1, TPPP3, TPRG1L, TPX2, TRADD, TRAF3IP2, TRAM2, TREM2, TRIB2, TRIM14, TRIM17, TRIM25, TRIM5, TRIM59, TRIP10, TRIP6, TRNP1, TROAP, TRPC3, TRPC4, TRPC6, TRPM2, TRPM8, TRPS1, TRPV2, TSC22D4, TSHZ1, TSHZ2, TSPAN11, TSPAN12, TSPAN15, TSPAN17, TSPAN33, TSPAN4, TSPAN9, TST, TTC12, TTC38, TTC39A, TTC8, TTK, TTYH1, TTYH2, TUBA4A, TUBA4B, TUBB4B, TUBB6, TULP3, TUNAR, UBASH3B, UBE2C, UBE2E2, UBE2F, UBTD1, UBXN10, UCN3, UCP2, UGT8, UHRF1, UNC13A, UNC13C, UNC5B, UNC5C, UNC93B1, UNCX, UPP1, UROS, USH1C, USP18, VAMP1, VAMP5, VAMP8, VANGL1, VASN, VAT1, VAT1L, VAV3, VAX1, VEPH1, VGF, VIM, VIT, VSIG2, VSNL1, VSTM2A, VSTM2L, VSTM4, VSTM5, VWA3A, VWA5A, VWA5B2, VWC2, VWC2L, VXN, WDR41, WDR49, WDR62, WEE1, WFDC1, WFDC2, WHRN, WIF1, WLS, WNT10B, WNT11, WNT16, WNT2, WNT2B, WNT3, WNT4, WNT5A, WNT7A, WNT7B, WNT8B, WSCD1, WSCD2, WWC2, XK, XRCC2, XRCC4, XRRA1, XYLT2, YAP1, YBX2, ZBBX, ZBTB16, ZBTB20, ZBTB7C, ZC2HC1C, ZCCHC12, ZCCHC24, ZDHHC1, ZDHHC12, ZDHHC22, ZDHHC23, ZFAND4, ZFHX2, ZFHX3, ZFHX4, ZFP36L1, ZFP36L2, ZFP42, ZGRF1, ZHX2, ZIC1, ZIC2, ZIC3, ZIC4, ZIC5, ZMAT4, ZMYND10, ZNF215, ZNF367, ZNF385C, ZNF423, ZNF467, ZNF474, ZNF488, ZNF503, ZNF521, ZNF536, ZNF618, ZWINT
